Paper: PMC11387246
Gene lists read by software from the paper's tables and supplementary files (Rummagene). Names were converted to human gene symbols, whatever the organism studied; row order is not kept.

Column: mmc1.xlsx-Tabelle1-Unnamed_2
Genes (5): APC, BRAF, PIK3CA, SMAD4, TP53
